Source: Rummagene, which extracts columns of genes from supplementary tables. Genes are given as human symbols even where the study used another organism, and not in the table's order.

Genes (6): BDNF CD86 GAPDH IL10 IL4 MRC1
Column: fncel-11-00404.nxml--Gene
Caption: tissues were removed quickly from the corpus callosum and the mRNA expression level of M**1**  Forward and reverse sequences of the used primersCD86iNOSCD206Arg-1IL-1βTNF-αIL-4IL-10BDNFIGF-1GAPDH

Paper: PMC5743796
